Gene lists read by software from the paper's tables and supplementary files (Rummagene). Names were converted to human gene symbols, whatever the organism studied; row order is not kept.

Genes (43): PDGFRB KDR BTK CTNNB1 AKT1 ERBB2 RARA NF1 EGFR RB1 BRAF ATR ESR1 FGFR2 RPTOR TP53 FGFR4 FGFR1 PIK3R1 IGF1R AKT2 SRC CCND1 JUN PIK3CA KIT TOP1 FLT3 KRAS FGF4 TET2 GNAS MAP2K4 ERBB3 MAP2K2 JAK2 PTEN HRAS VHL AKT3 STK11 FLT4 TSC2
Column: oncotarget-07-22064.nxml--Gene
Caption: recommendation by one source did not imply identical recommendation from another source. Only for **2**  FDA approved drug recommendations listed by mutation and sourceAKT1AKT2AKT3ATRBRAFBTKCCND1CTNNB1EGFRERBB2ERBB3ESR1FGF4FGFR1FGFR2FGFR4FLT3FLT4GNASHRASIGF1RJAK2JUNKDRKITKRASMAP2K2MAP2K4NF1PDGFRBPIK3CAPIK3R1PTENRARARB1RPTORSRCSTK11TET2TOP1TP53TSC2VHL

Genes (34): FGF14 RPTOR FGF23 AKT2 MCL1 AKT1 KDR ARID2 IKBKE ZNF703 ERBB3 RAD50 ATR CREBBP FGF6 SPEN BRIP1 EPHB1 KIT STK11 PDGFRB BTK CCND2 NOTCH1 MDM4 BCL2L2 RB1 AKT3 BRAF ATRX RUNX1 LRP1B APC JUN
Column: oncotarget-07-22064.nxml--Gene_1

Genes (33): SMAD4 FANCA PIK3R1 CTNNB1 CARD11 TET2 NF1 NFKBIA MYCN JAK2 PAX5 CDK4 HRAS EGFR MYCL FLT4 MITF NKX2-1 ETV6 MAP2K2 FLT3 TSC2 RARA KDM5A SMARCA4 VHL PALB2 SRC FGFR4 MSH2 SUFU PRKDC MEN1
Column: oncotarget-07-22064.nxml--Gene_2

Paper: PMC5008344
